Paper: PMC13554341
Gene lists read by software from the paper's tables and supplementary files (Rummagene). Names were converted to human gene symbols, whatever the organism studied; row order is not kept.

Column: v1.xml-Table_1-TLR
Genes (9): TLR4 TLR6 TLR3 TLR5 TLR2 TLR8 TLR9 TLR1 TLR7
